Source: Rummagene, which extracts columns of genes from supplementary tables. Genes are given as human symbols even where the study used another organism, and not in the table's order.

Genes (1449): ARHGEF10L CD163 MAP2K3 IPO9 FSIP2 SUSD3 WDR91 ADAM15 OSBP2 AASDH CFH BSCL2 PSMD13 WASHC3 AP3D1 TLR5 PRKACB UQCRH SFTPA2 PIGX MSX1 PKN1 PDK4 CELF3 SLC5A1 TRIP12 ZZEF1 BAG3 VMO1 ADGRG3 TPRG1L ITGAX RLF LIMCH1 DAGLB COG5 PPIL2 LIPG KRT15 EXD3 CD36 CERS2 KIRREL1 PRPSAP1 NDUFS1 SIK3 KCTD13 NALCN IRF6 MTSS2 TUBB4A ESYT2 HNRNPH1 CHRDL2 PDK1 CD59 RAB27A AFF1 MAP1LC3B ZNF766 AKAP11 LYSMD2 CDH11 ATG16L1 CRTC3 AKAP12 GM2A HERC3 TRPM7 DIS3 CNN2 AUH CA9 DNAH3 MKI67 MED23 PDXDC1 DNAJA1 NRL SERPINA5 PDE6D REL CDK18 ANXA10 COG2 HELLS ORC2 CASD1 SIGIRR HM13 TSTD2 IPO7 POLR2I FBLIM1 SRD5A1 PPWD1 MXD4 CPT1C RNF180 DELE1 SMARCA5 CCDC50 MEAF6 APBB2 PDCD1LG2 COX19 ADAM30 RETSAT ASAH1 NUP133 MRPL35 MICAL2 SDC4 IFI16 ZBTB35 C6 QARS1 VCAN SSX2IP CHURC1 RRM2B PTOV1 IL4R PABPC1 PIGZ FAF2 C6orf62 MAPK1IP1L UGGT1 CA8 ALDH3A2 INSL3 MTURN LRCH3 CEP43 SFRP4 TSPAN15 MPI ASH2L GIPC2 PLAUR MTSS1 HERPUD1 INMT GPD1L C1RL CDC50A PCDHGA1 BSPRY SLC39A11 LIPC DDX60L NEDD9 DDX18 TIMMDC1 ACADS ADISSP TOMM7 DCTN5 KCNIP4 LGALS2 NRDE2 RHOU TTC3 CALD1 PYGO1 RAB11FIP3 SORL1 SLMAP TIRAP PDLIM5 PYGB CHST8 RCOR1 CHD2 ACACB NDUFS4 SULT1E1 TASOR RCC1 PAPOLA SCD5 DNAJB11 NUP153 NDUFS7 SGK1 DDB2 GOLGB1 PPFIA4 RCCD1 CEP164 DAP NUDT3 SAMHD1 COXFA4 PRKN RNF114 MAP3K14 OGFR IQSEC3 HIPK2 COX14 AFG2A ZNF155 LAX1 SLC25A41 ZCCHC2 NUCKS1 TNNC2 KPLCE MRPL52 PPP1CA TFR2 CD55 JMJD6 FAM171A1 GIPC1 RPL15 ENTPD5 KREMEN1 KLHDC10 COQ8B CXCL12 WDR81 HAUS1 SLC37A2 CDCP1 SDHAF4 MAGI2 SGF29 LRRC47 DDX24 TOM1L1 GLMP SLC19A3 DLD VPS13A POLR3A WDR4 CUL9 GAS7 MYOF HS2ST1 COL1A2 KHNYN LRRC32 SSU72 GOLGA8A TCIRG1 SMAP2 PATJ TMCO6 TNFRSF14 PARD6G SSR1 CARF GASK1A HBS1L RCHY1 IYD DEK LIFR SLC25A27 ZNF493 ERCC1 EFR3A RILPL1 IDO2 FABP3 LIN54 ATP2B4 NLRC5 PEMT PREX1 ANKRD27 HACE1 ERO1B CD164 RNF149 RBBP4 FNDC3A BRD7 EPAS1 MCEMP1 FIRRM DDRGK1 ELMO3 OSTF1 GTPBP4 SNN PGLS SNAP29 ECHDC2 SLC39A14 EPS8L2 PDCD2 HEATR1 IL16 AFDN FYN TRIM69 ATP1B1 FGA DSG1 MUC7 DSC1 TNC SGTA LAD1 CAMSAP1 SDF4 S100A4 DERL1 STX7 PMFBP1 SPATA13 MPND ARHGEF37 AGXT YIF1B KLKB1 SYTL1 TSC22D4 FAM228B SLC35A1 TSC1 PDE3A MTERF4 GRID2 PGAP3 COPE FGD2 PDIA6 DHRS4L2 WDR25 TAPT1 NCF2 ZNF839 IPO5 PPP1R15A ARNT STAC2 CIITA TBC1D2 SEPTIN7 SLC28A1 FBLN5 RBPMS MYO6 ATXN2L FABP1 GRAMD4 NUDT19 NXF1 CEP57 COQ5 ATG2A ETS1 GFI1 SLC2A13 MED15 IL34 GGA1 SLC2A3 MBD5 MCUR1 WIPI1 SCAMP5 TPO SLC22A1 MTUS1 C12orf60 EGFR IGF2 AHCTF1 BKGD SYNGR1 AQP1 MCOLN2 PID1 TTYH3 PPP2R1B LGR6 PLEKHG3 WDR12 ANPEP GTF2H5 GPT2 NPLOC4 ARID5A RNF103-CHMP3 BATF2 ITPRIPL2 PLEKHH1 AXL IFITM2 MYH9 CYP1A2 CHGB CES4A ARHGEF3 SPINT1 CFLAR SLC25A16 CORO1A RUVBL2 D2HGDH ANAPC16 FPGS HSD17B12 PARM1 HECTD3 MYH7B GOSR2 BDH2 CBLL1 ARFGEF2 DHCR7 MRPL9 KRT86 MBD3 HRG BABAM1 ADAR AKIRIN2 TMEM120B MDM2 RAPGEF5 WDR86 POLH SPEG YAE1 ARHGEF7 NABP2 SENP6 GJA4 GHRHR URGCP-MRPS24 SNED1 DBN1 CUL3 NHERF2 PLIN2 ESAM PAN3 C5 LYSMD3 GML CBX7 STARD10 IST1 PCBD2 CFTR NDUFB1 CARS2 LAMA2 PCNX2 LPIN2 POLD4 EEPD1 SPATA20 DECR1 MTREX RARS2 ATG4B BTBD7 RPS5 MYH6 CNOT2 TBX3 CREB1 UNC13D HABP4 TAF6 SLC51A SPOCK2 TRIM44 SYT2 ZNF761 PGM3 TMEM129 PGGHG POLE4 MICOS10 ZDHHC2 CBFA2T3 ABCC1 UBE2Z ZYG11B ZBTB5 HMGXB3 KRT1 MRI1 TTC27 MRFAP1 DENR SREK1 SERPINB5 CYP1B1 TES PPARA YY1AP1 TMEM42 ZNF22 RORC SLC39A9 PGAP2 GIMAP7 CLIP1 NIPAL2 MAT1A C14orf119 CHKA AIMP1 ZMIZ2 GCFC2 MR1 TSNARE1 UBE2D3 LARP4 CENPP MRPL48 TBC1D8 IL32 PLEKHA4 PKP1 SREBF2 A2M RARRES1 LAPTM5 METTL14 CBLIF PREPL TRAK2 BCL6 FEM1C CNN3 DUSP6 VPS41 MAP9 UNC5B PI15 CAV2 ILF3 ARGLU1 OLFM4 DNAJB6 CCN3 GNAS ADI1 COL23A1 MRPL13 RHOBTB3 INPP5F HAUS2 SEC23B TACSTD2 WDR73 SLC39A8 SHISA6 PI4KA VPS53 CSDC2 DARS1 KCTD2 RASSF2 ROCK2 LTF FGF1 MYH11 DCTD TRIT1 SEC11A ARPP21 MGLL AK4 SF3B1 HS1BP3 CYP2E1 IVL ATP2C2 FKBP5 KAT5 GAN SLAMF7 RPAP2 TRIM29 HDAC3 PKIA GBP1 FCRL5 DCLK1 MAB21L4 GABPB2 FAM107A UBR3 FBLN1 ZNF24 HCLS1 TUBGCP2 SYNPO2 GBP3 SLC12A7 FXYD3 SFTPD PCMT1 ELMO2 KDSR LPIN1 CELA2A IGFBP5 HDLBP PLEKHA6 SFI1 CDHR1 WASF3 CLDN1 MIS12 FLG2 RASSF4 ABHD10 DSP PDGFRB ADIRF C5AR1 NDE1 ZNF83 PRXL2A RBM6 NAMPT USP53 JAK1 IRS2 YIPF5 SIRAL2 FAM241B TOP3B FFAR4 DENND3 TNNT2 C19orf53 CCDC92 KLHL21 TCFL5 CRMP1 SOS1 CFAP70 F11R LSP1 C6orf89 SMAD4 SEPTIN2 PIGL F5 KIAA1671 TLE5 ETV6 GREM1 FGL1 HRC ORMDL3 ZNF30 TMEM150C GNGT1 ECI2 CTDSPL CYB5R2 RAB3IL1 TRANK1 RGS5 PODN ISG20 MPDZ MLH3 TASOR2 PGAP6 RANBP9 TULP3 ELAVL1 PIGH ALG8 NINL ARLN GPRC5A SNX10 EXD2 ALB SOX13 ABHD15 ATP8A1 NAV1 MX1 ABHD6 PTPRE DTX3L TNFRSF1B ANKS4B PCNX3 GATM STING1 PLIN5 EP400 DCLRE1C HSPB8 NDEL1 NCOA3 IARS1 GDAP1 SH3BP5L FSD1L SCN4B LAMB2 SNX21 SOAT1 PHC3 ATF6 CYBC1 PPM1B C1orf162 GOLGA1 SFTPB DPYD HOPX CFL2 TTN NUP214 NR1H4 MCAM CDHR3 SLC25A26 TMEM263 CHGA SYN3 DDAH1 GBP2 AKR7L NFATC2IP LMO2 PGPEP1 CDK10 NF2 MTPN CXCL14 NRP1 LZIC TM9SF3 ZNF224 P2RX4 S100PBP TNFRSF10B ADCY1 PLIN3 ARHGEF11 ABTB1 TNFRSF8 MMADHC ANKRD9 RPL14 IL6R RNF130 SNRPC ATP1B3 PMPCA AMFR CCAR1 PKD1L2 RER1 S100A8 GLG1 DENND6A CHPF BORCS8 GALC WDR83 RAD52 COMP TOB1 CDR2L DEPTOR MAP4K1 TMEM106B COLGALT1 TANC1 KIF3A KITLG PLCB1 SCAMP2 ZNF552 DHRS3 ABCB1 TRPV3 CTSB CPLX2 SCFD1 CDIP1 STK10 DESI1 IVNS1ABP SYNDIG1L LARGE1 THUMPD1 TIMP3 ATP1A2 ZNF618 FOSL2 PRUNE1 ADCY3 TTC31 MGP XPO7 JMJD8 ACTR1B BHLHE40 PTGIS GOLT1B NHP2 ASCC2 FHL5 GALNT15 ATOH8 CYP4A11 CCDC88C SPCS3 TRAF3 ADAM33 CARD8 GMCL1 DPYS HIPK3 MAPK8IP3 PIGQ ADPRM ADRA2A SLC26A6 GPCPD1 VPS39 MDM4 AHSA1 ARRDC4 LIPF TNFSF13B RSRP1 SLC7A2 MTCH2 TGM3 NT5C2 PPP1CB RAB2A WSB1 SEC24D RCL1 TMEM63A BICRAL MCTP1 CASQ2 PTGFRN GSTP1 DMKN LPP DAZAP2 RNF123 B2M MBP SPRN TMEM50A TENT4B ERMARD MACROH2A1 SERPINC1 EMC2 SAMM50 MRPS2 SEC31A GAK ATF2 CGAS FAM20B SH3BP4 PDAP1 PAWR ATP8B2 TRIM25 CAP2 MPZ GID8 STARD9 RAD1 C7 UQCR10 ZMYM4 CD53 HNMT NCOR2 CMPK1 LMAN1 TRIM5 GNAL NAAA TRAPPC12 G3BP2 EAF1 DMAC2L TG PRR5 ADGRA3 BTBD9 PLCG2 DAD1 FLII CEP44 SOWAHC CD74 DNAJC15 APBB1 MRNIP TSPYL1 SENP7 SLC6A1 MYCL RGS20 SPART APMAP ENTPD6 ST6GALNAC4 CACNA1A CLIP3 SRSF5 GSTCD PLA2G5 FAM114A1 SIRPB1 SLC6A7 BCL2L11 PSME4 DDX59 TLCD4 PRELP SPATA24 POLR2L CEP72 TCIM NR1H2 TIGD2 SERPING1 BRAT1 MRPS34 GPA33 TRIM63 ZC3H3 ADIPOQ FCHO2 USP46 MYOM1 SUN1 ABLIM1 CLU PTBP2 COX11 GNAO1 PHYH TRAM2 CASZ1 UBAP2 NDUFA10 IL7R SQSTM1 CRISPLD2 ORC4 RAP1GAP2 PIGC PHC2 ATG14 IGF1R FAM168A FADS1 ADRA1A TLK1 KIAA0930 LPCAT2 OPA1 NUDCD3 CCDC158 HAUS4 SKIC3 N4BP2L2 FASTK EPDR1 FBXL12 ZBTB46 SIDT1 TNFRSF10D ZNF135 RNASET2 UBE2I NCOR1 MREG PPP2R2B VWA5B2 GZMB CEP20 SHMT1 CYP11B1 NDUFB4 PLPP3 HSP90B1 SRPRA RASGRP3 SAMD9L ACKR3 PTGR1 HLTF MBL2 SYNE2 GON4L HSD17B4 GPR135 ADAMTS4 PPP1R37 OARD1 SPON2 MLKL TNK2 ST14 SPRR1A KCNK3 RPSA CGA PRUNE2 GPR157 CCL28 ATG12 ZNF429 PPA1 ATP2A3 KIF1B RPN1 TMEM33 MCM7 CHMP3 ARFGAP3 ARHGEF10 ITGA8 SLC1A2 MPZL1 EZH1 MAPRE2 IQCB1 KIF3B FIS1 CPA2 SLC4A7 HECTD1 ACAD10 PPA2 DAPK3 WDR1 IL17RE TUBGCP4 MYO1D MPRIP PRODH2 TSLIG1 ADAM19 ZNF280D C1orf141 RTEL1 DUOX1 PRRT3 PTP4A1 TAF11 KIF5A ARHGAP1 BCAT1 CCDC12 SPOCD1 LPGAT1 PTPN5 METTL2B ABCF2 DLG1 PNN PARD3 SERGEF AAGAB WDR43 TFIP11 DAG1 WRNIP1 CRAMP1 PPID DMBT1 VASH2 CAPN12 SAA2 CELSR1 EMP1 GLT8D2 NCMAP IFRD1 ALPL TFDP2 EFCAB14 ZFAND1 CAVIN2 KCTD12 CZIB MFSD6 ELOVL5 ARL5B WDR48 BMF DLG2 RYR2 GPAT4 ARHGAP17 NAXD PIK3C2A PSMD5 PEAR1 TNFRSF25 ERBB2 SUMF2 UBP1 FOSB SMIM31 ZNF362 SPP1 TRIR FCN1 DIPK1B RASGRF1 CCDC152 CENPV KANK2 VWF STEAP4 VEGFA ADH1C NUP88 IRF3 ERCC2 ZNF160 UGDH SDHB UCK1 ANO1 TMEM186 USP22 FOXK1 CYP2C8 SPCS2 IRAK4 RESF1 CRKL NECTIN2 EFL1 LGI4 SPG7 TMEM91 ADCY5 URGCP SNX9 LAMC1 SORBS1 KIF13A POU6F1 H2BC12 SLC47A1 TRAK1 UHMK1 LTBP1 STXBP2 VNN1 PARP8 AKIRIN1 KLHDC8A CSNK2A1 PTPN18 LRP5 PIGT GPN2 STAU1 PDILT NEK6 SPTLC1 SMIM19 XRCC5 MYD88 PDE8A NIBAN1 CHLSN GYG1 MOBP MZF1 ZNF436 CTIF SORBS3 TOR1AIP2 MGAT4B PPP1R12C FMOD TGFBR3 ACVR1B HSPB7 HES6 SEPTIN8 SERPINB6 ING5 SV2C SPTBN4 TGOLN2 CNOT9 MAPK1 SIK2 DNAJB9 OAS2 ID3 ASXL1 RAMP3 PUM2 ISOC2 PIGG POLR1D RNF26 SLC25A24 CERCAM VOPP1 KYNU ZXDC QDPR ERAP1 HPX ITGB5 LLGL2 AGPAT3 NRAP SGIP1 COL4A2 VSIR ARAP1 GSTA1 FCHSD1 AHRR EXOG ZNF586 LYPD5 PAPPA WDR19 ERAP2 DAZAP1 RAB7A CCDC102B CDC37L1 PIK3R1 ATAD3C ECT2 KCTD7 KRT10 LYVE1 CYB561D1 PDXK ZNF621 HPN ALPK1 TGFBI CLCN3 MYL12A EIF2B1 CCDC47 NOM1 CMTM7 SPINK5 COA1 NSMCE3 SLC43A3 LRRC59 PLEKHA3 RAF1 TM9SF1 HAVCR2 PSAP ADH1B DEGS1 CTRL GALNT2 PSMA5 PCYT1A ZNF611 CUL1 NET1 UBE2D2 RGS3 PRRC1 NELL2 SRSF10 PHYHD1 TMEM132B KALRN TSPAN9 IWS1 PLSCR4 RNF144A SERPINA10 GNPAT WDR82 DPH3 HMGB2 SFRP1 WTIP RBCK1 NCLN PRDX6 FRMD4A USP48 SCGB2A2 PTGS1 SLC15A4 CGGBP1 ZBED3 TAF7 RXRA KRT4 TCEANC2 CERS4 TTC38 ADAM17 OVOL2 FNBP1 PRKCH SDHAF1 DPH1 MSMO1 EIF2B5 MRPL19 GARS1 ZUP1 XKR6 KNG1 AKIP1 ACAD9 GRSF1 SMIM7 SH3PXD2A GPLD1 C3 AHI1 RAB10 H6PD NOP14 WBP11 MAP3K6 BRK1 TPST2 TMEM170B MAN1B1 TNPO2 COTL1 CDC42EP4 GPR78 ACIN1 SYT1 DGLUCY MINDY2 TMEM176A FAN1 TXNDC5 KDELR2 CTRC SLC22A7 FBXO17 IDUA FAAH ANKMY1 UBE3B UBE2H SLC44A2 ETNK1 ZFAND5 HSF2 LRP6 IL7 SDS CAB39 DDT PRNP GPR20 IDH3B SPC24 AGPAT4 PMF1-BGLAP AFMID GPC6 GCOM1 ST3GAL1 PSMA3 HEXB PTK2B DNAJC12 MTF2 HMBOX1 THBS1 STAT3 UPK3A GGCX EMP2 MAN2A1 IFNAR2 ZFR2 PDE4C DIABLO DLC1 DUSP1 IGFBP4 FXYD6-FXYD2 RABEP1 ABR PPP1R1B PIP4K2A PRLR FAM167B PTPN12 C9 TULP4 WWC2 SNRPA SLC37A1 SCAPER RPL24 TMEM147 PARP4 CLCN7 PGAM5 LCN12 SLC48A1 GPC1 TPD52L2 PRSS23 CACNG8 RGS13 FOXRED1 SARDH CNOT12 SRF P4HA2 TRPC4AP PHLDB2 ACTG2 TAF8 NEB
Column: 13059_2020_2205_MOESM5_ESM.xlsx-Sheet1-Unnamed_5
Caption: had higher scores than the control SNPs for both T1 and T2 statistics (Fig. **5**)  Additional file 5: Table S4. T1,T2 statistics of RNA editing SNPs

Genes (1454): ESAM PPP1R37 NR1H4 LYVE1 LARP4 SFRP1 AKAP11 TRAPPC12 ZBTB35 MAGI2 FBLIM1 HACE1 UQCR10 CELF3 SPTBN4 APBB2 CARD8 DDX60L DMKN DNAJB11 PSME4 NT5C2 PIGH WBP11 PIK3C2A CHMP3 MPRIP LPGAT1 KIRREL1 ANPEP NCMAP GIPC2 IVNS1ABP GPAT4 ANKS4B CCDC12 COPE PLIN3 C7 GLMP ENTPD6 SPP1 ADRA2A DARS1 CNN3 KRT86 SEC24D TNK2 NAXD AGPAT4 TAPT1 ZNF135 ATP1B3 KREMEN1 HIPK3 PCDHGA1 RAD1 KIF3B AUH QDPR HNMT DDRGK1 ATP2B4 PARM1 SLC7A2 WDR73 EPS8L2 CYB561D1 HES6 SLC6A1 CARF ALPL TSPAN15 OVOL2 PRODH2 AFF1 PCYT1A VPS39 SLC25A27 EIF2B1 SNX21 TMEM147 HOPX SLC22A1 MTERF4 WWC2 HSD17B4 SYT1 EXD3 TRIM5 GOLGA1 MRI1 ZNF280D HMGB2 SLC12A7 SCGB2A2 SLC5A1 NPLOC4 NINL PPP1R12C GPCPD1 NRP1 HEXB DPH1 IGFBP4 NHP2 CA9 PAPOLA MYH6 AHRR THBS1 MICOS10 AFDN FAM114A1 DUSP6 ZBTB46 FASTK COL1A2 UGGT1 MPZL1 KCNK3 RPN1 DSP WDR91 ECT2 DERL1 ATXN2L LRRC32 PIK3R1 MICOS10-NBL1 SUSD3 RAB10 RBBP4 GPRC5A NUP88 DSG1 CTRC ATP2A3 PIGQ CNN2 FKBP5 PLEKHH1 SLC39A14 KLKB1 TAF11 SPC24 TSC1 IGF2 FXYD3 CYB5R2 NECTIN2 MFSD6 MLKL PRRC2B LIFR FGA COX11 USP46 NDE1 SNN NRAP PTOV1 PPP1CB RHOBTB3 YIPF5 HELLS CZIB COLGALT1 EMP2 PDLIM5 POU6F1 ADISSP MRPL35 BAG3 PGLS TRIM63 PHYHD1 YY1AP1 TLK1 ROCK2 ST3GAL1 DLG1 GCFC2 CA8 MAN2A1 ERMARD RLF PGM3 NCOR1 ADAM33 TASOR2 HABP4 MAN1B1 YAE1 POLH USP48 GSTA1 PRSS23 RETSAT PIGZ PLEKHA3 ITGA8 GPC1 DTX3L SLC37A2 SLC51A CAMSAP1 MYL12A GCOM1 RESF1 ANKRD9 ZNF552 DPYS RABEP1 PARP4 SPINK5 GBP3 CNOT12 TRIM44 CXCL12 ZNF766 IPO7 POLR1D SCAMP2 SLC1A2 CLCN7 TTC31 VCAN FGD2 VMO1 SERPINA10 DSC1 PDK1 RBM6 RAB3IL1 ARAP1 SSU72 ADAR NDUFS7 GPR20 LGALS2 MBP TTC3 ENTPD5 GNAL MICAL2 SORBS3 PDGFRB VWF SNAP29 CEP57 ADAMTS4 SYNE2 SLC26A6 ASH2L GPR78 PTBP2 MTPN IYD COTL1 TBCE PTK2B PPP1R1B ACIN1 GPLD1 CHURC1 FOSB ING5 RPSA IPO9 RAB11FIP3 SLC25A24 FADS1 GNAO1 VWA5B2 WDR81 PIGC KCTD7 TTN BICRAL MYH9 KRT1 SLC48A1 PPP2R1B MOBP RILPL1 IDUA IFITM2 NAMPT PARP8 CHGB CBFA2T3 FFAR4 PTPRE ANO1 CTSB PDE3A SAA2 PLIN2 SEC11A SGTA NDUFS1 CRMP1 SOX13 TSPYL1 CYP1A2 CENPV MGAT4B SREBF2 SYN3 WDR83 DMAC2L ARID5A TTC27 TGFBI ADAM19 FNDC3A AKAP12 SRSF10 MRNIP CFTR CORO1A NUDT3 CCDC47 SHISA6 CHST8 ATG16L1 EIF2B5 CHD2 MTSS2 GPA33 SLC35E2B RAPGEF5 PRR5 CYP1B1 CSDC2 PLAUR POLE4 CGAS ACAD9 EXOG CTRL NCLN LRP6 GML LRRC59 DDX24 HSD17B12 BDH2 RCOR1 DENND6A DDX18 URGCP LAMA2 RASSF4 IVL SMIM19 PGAP6 RAB27A ZYG11B MAPRE2 SOWAHC ACVR1B SERPINC1 PODN RBPMS GBP1 MYH11 C3 SLC28A1 CD59 IDH3B ARHGEF7 THUMPD1 MGP HCLS1 AGXT FEM1C ZXDC TRPV3 GM2A TPRG1L SDHB IWS1 NOM1 STAT3 PTGIS DHRS4L2 WTIP DAGLB PLPP3 TBC1D8 MED15 EZH1 RPS5 DESI1 BRK1 PLEKHG3 BMF HAUS2 TXNDC5 ZNF24 CCDC158 PPWD1 ADAM15 MINDY2 NDUFB4 ASAH1 CFL2 IDO2 PTP4A1 DAPK3 COX14 KAT5 ADCY5 ERAP1 LRP5 ARFGEF2 WSB1 CUL9 TOP3B SF3B1 PDK4 SPATA13 IST1 TNNT2 LAX1 ZFAND1 DAP CGA MDM2 PSMA3 DDT ARRDC4 GGA1 TLE5 C5AR1 WDR12 GON4L GRID2 PKIA RTEL1 IGF1R SPRN FLG2 FAM167B KYNU MX1 SHMT1 TMEM176A GNPAT KIF3A SIRAL2 POLR2L INSL3 CLIP1 CDR2L GHRHR SLC39A11 HSPB8 ADH1B PNN C1RL CASD1 PARD3 VPS13A FHL5 LPCAT2 ETNK1 FOSL2 PHLDB2 ACAD10 SRSF5 TNFRSF25 NEB SFTPD TPD52L2 CERCAM MAPK1IP1L HERC3 CTDSPL BTBD9 TIMMDC1 ADIRF ARLN STX7 NEK6 GABPB2 GDAP1 PLSCR4 PAPPA TRAK1 PRUNE2 FABP3 PTPN18 SERPINB6 PRNP MRPS2 MAB21L4 PRELP VEGFA ETS1 KIAA1671 CACNA1A LIMCH1 PTPN5 DAZAP1 CFH LMAN1 ANKMY1 STING1 ATG2A SDS PSMA5 UGDH MRPL19 RANBP9 GPC6 AFG2A LPIN1 ZNF429 C12orf60 SLC2A3 BORCS8 PRUNE1 TPO MAP3K14 SLC43A3 TUBGCP2 JAK1 FAM168A MCTP1 IL16 MMADHC APMAP CAB39 SLC25A16 TANC1 TMEM129 IFNAR2 SNX9 HDAC3 FBLN5 MTCH2 MPZ IL34 SPATA24 ADGRG3 ARHGEF11 SMAD4 YIF1B NCOA3 LYSMD2 TRIM29 NAAA COL23A1 FAN1 KNG1 LARGE1 ALPK1 PPM1B GBP2 ORC4 DAD1 IGFBP5 IL7 CES4A PLCB1 H6PD MRPL13 LMO2 MR1 MYH7B CALD1 ADIPOQ NXF1 PPID PCMT1 CGGBP1 GTF2H5 PTPN12 WDR82 TSC22D4 GATM SCAPER SNX10 PIK3R2 SLAMF7 CHPF POLD4 A2M NRDE2 TLCD4 PLEKHA6 TES TNFRSF10B PYGB RAF1 GID8 GAN UBR3 TG TIRAP NSMCE3 CIITA SPOCK2 SMAP2 DLD SUMF2 SPATA20 LAD1 SLC39A9 TMCO6 SEC31A COMP PDE8A RGS5 TOR1AIP2 MAT1A SNRPC PLA2G5 PDCD2 AGPAT3 DPH3 MAPK1 SIDT1 PSMD5 RNF149 TOB1 ADH1C KRT15 MBD5 MACROH2A1 TMEM63A FAM20B HRC ELMO2 CD55 CEP72 CDC37L1 UBP1 PIP4K2A DNAJC15 GPR135 CDCP1 PRORP STAC2 RCL1 TM9SF3 ANXA10 NRL PPP1CA HM13 ALB FCHSD1 SLC15A4 CRAMP1 CAV2 SV2C FAM241B GNAS KRT10 CAVIN2 TRIR METTL14 DCLK1 PGAP2 RAP1GAP2 PID1 CMPK1 RER1 AKIP1 N4BP2L2 TMEM50A TNFRSF10D CPLX2 ZNF436 KIF13A RNF26 PRKN SH3BP5L CACNG8 CLDN1 ARFGAP3 STK10 TUBB4A PPFIA4 ABCF2 CHKA ANKRD27 ZDHHC2 ZNF761 TMEM186 SH3PXD2A DPYD SGIP1 TNC SNED1 XKR6 RNF130 ADAM17 ARHGAP1 SMARCA5 CARS2 EFCAB14 IARS1 BSCL2 KLHDC8A CCDC102B DNAJA1 NUDT19 USP22 RCCD1 DEPTOR TMEM170B TMEM42 PPARA CCAR1 IRF6 SDHAF4 GPR157 ITGAX MCEMP1 FIRRM SPCS2 SCN4B GOSR2 RAMP3 SPON2 HNRNPH1 RASGRF1 FBXL12 DNAJB6 NCOR2 CTIF CYP2C8 GLT8D2 ABTB1 IL17RE CELSR1 KLHL23 AIMP1 CYP4A11 HPX TMEM120B PDE4C NR1H2 MRPL52 SCFD1 SDHAF1 RNF114 KRT4 SLC22A7 HAUS1 DIS3 WIPI1 LIPG TRPC4AP CELA2A NDUFB1 ZZEF1 TRPM7 PKN1 HS2ST1 JMJD6 CBX7 AFMID ATP8A1 AMFR BCL2L11 GOLT1B GJA4 CDIP1 PSAP SUN1 PREPL RNASET2 G3BP2 COA1 ABHD15 STARD9 AHSA1 LIPC UBAP2 WDR86 TNFRSF8 CXCL14 IL4R UBE2D3 MPI SFRP4 C6orf62 SPART SSR1 TRIM25 MAP9 CRISPLD2 PIGX KLHDC10 CDC50A DEK OARD1 UNC5B ZNF611 SIGIRR COL4A2 LAPTM5 SPG7 DNAJC12 GFI1 ALDH3A2 STXBP2 OAS2 GYG1 H2BC12 DIPK1B ARHGAP17 MYO1D ABCC1 NET1 TNPO2 XPO7 ADGRA3 BTBD7 KHNYN PKD1L2 ORC2 ERCC2 PSMD13 C6orf89 SENP7 FGF1 CERS4 ADPRM RARS2 HLTF SPEG TLR5 ATF2 UNC13D PHC3 CYP11B1 B2M MCUR1 PYGO1 SIRPB1 SOD2 P4HA2 FYN GPD1L CHGA SLC37A1 CCDC88C CD74 TIGD2 LTBP1 ATOH8 CFLAR ZBTB5 GOLGB1 SPRR1A SPTLC1 RNF123 FABP1 NIPAL2 ZNF22 IQSEC3 NEDD9 GALNT15 MAP1LC3B MAP3K6 PARD6G C19orf53 SPOCD1 PIGL PMFBP1 GPN2 RBCK1 MKI67 CNOT9 PABPC1 CAPN12 PI15 CHLSN UQCRH FIS1 PTGS1 FRMD4A ATP8B2 ACADS PUM2 CCDC152 RASGRP3 TFDP2 AKR7L TBC1D2 CDC42EP4 TRAF3 RGS3 SLC39A8 MYCL AKIRIN2 ADAM30 RNF180 SFTPA2 RCC1 PPA2 HBS1L OPA1 WASHC3 SLC6A7 ADI1 ERO1B SULT1E1 ATP1A2 GNGT1 SERGEF SSX2IP ZNF83 C5 VPS41 ISG20 MUC7 ZFR2 SERPING1 ELMO3 PEAR1 AP3D1 PHC2 LPP DCTN5 NFATC2IP UCK1 PRRT3 SYTL1 PIGT TRIT1 TMEM263 HMBOX1 ISOC2 TCIRG1 HDLBP ZNF224 MRPS34 NIBAN1 TGOLN2 PGAM5 CCDC92 CLU TULP4 PRKACB FPGS KDELR2 ERBB2 EMP1 TRIP12 MCAM IRF3 IRAK4 ATG12 SLC47A1 GIMAP7 DUSP1 TACSTD2 CDK18 FAAH ARHGEF10L FSIP2 PIGG PI4KA AXL PEMT LAMB2 PPP1R15A MBL2 TCIM NDUFS4 FXYD6-FXYD2 HSF2 METTL2B TOM1L1 DEGS1 MYOM1 PDILT MAP4K1 XRCC5 CDHR1 GREM1 MDM4 BKGD MED23 PRPSAP1 HECTD1 SENP6 VOPP1 MCOLN2 CLIP3 DECR1 GPT2 PPA1 GMCL1 SYNPO2 MREG AQP1 ARHGEF10 HRG WRNIP1 ACTG2 SFI1 WDR19 TRANK1 MBD3 SREK1 NABP2 CD36 MZF1 MSX1 PPIL2 FOXRED1 BATF2 ATAD3C PDAP1 ABHD6 F5 KIF1B TGM3 SLC44A2 CUL1 CEP20 FAM107A PRLR BSPRY SERPINB5 LZIC KLHL21 CRKL HAUS4 CDH11 WDR48 BABAM1 SGK1 TNFRSF14 SAMD9L PMPCA CSNK2A1 KITLG NCF2 C1orf141 TIMP3 D2HGDH ADCY3 ARHGEF37 EGFR INPP5F ATP1B1 TLR9 ARGLU1 ZNF586 FCHO2 BRAT1 RPL24 FCRL5 PKP1 AHI1 TBX3 SLC35A1 TENT4B TPST2 MTUS1 CFAP70 LRRC47 RARRES1 NF2 RCHY1 USP53 MYD88 FBLN1 KIAA0930 ILF3 TSLIG1 COQ5 PREX1 IFRD1 GALC CMTM7 GLG1 NUP214 ZNF362 FLII STAU1 TTC38 SAMHD1 SLC25A41 SOS1 ZNF155 KIF5A TFR2 GTPBP4 RAB7A KPLCE MTREX CCL28 ATG14 PDXDC1 TAF8 CAP2 OSBP2 CASZ1 WASF3 DIABLO PDXK RUVBL2 ABR DDX52 HEATR1 ZNF839 CEP43 RNF103-CHMP3 BHLHE40 EP400 TNFSF13B SDC4 TMEM91 RYR2 TCEANC2 P2RX4 CENPP WDR43 PCNX2 GZMB DAZAP2 S100PBP KCNIP4 ZNF160 C6 TRAK2 NAV1 ST6GALNAC4 SLC25A26 STARD10 PATJ FBXO17 ZC3H3 RPL15 HIPK2 SLMAP HECTD3 RSRP1 ASCC2 AAGAB FSD1L REL ACKR3 BRD7 SPCS3 TOMM7 LIN54 VPS53 CUL3 MEAF6 ADRA1A DDAH1 RPAP2 DHCR7 NUDCD3 APBB1 URGCP-MRPS24 ZBED3 TAF6 ATG4B TAF7 LLGL2 SLC4A7 ZMYM4 MPND SPINT1 SH3BP4 WDR1 ST14 TULP3 MTF2 ARHGEF3 KDSR GRAMD4 TASOR HS1BP3 ABHD10 SERPINA5 AKIRIN1 RAB2A KCTD13 SIK2 NDEL1 ZNF30 SQSTM1 DDB2 COG5 NALCN CD164 LCN12 FAM228B TUBGCP4 EPAS1 SRF KCTD12 CEP44 NDUFA10 CYBC1 ZMIZ2 PGPEP1 LTF CLCN3 RXRA AHCTF1 DCTD HSP90B1 EXD2 CHRDL2 ALG8 ECI2 MXD4 AASDH UBE2I DAG1 NOP14 CERS2 FAM171A1 SIK3 PGGHG COG2 PLEKHA4 UBE3B GAS7 PRDX6 PGAP3 CREB1 SCAMP5 ITPRIPL2 PCNX3 SFTPB DNAJB9 MYOF RGS20 SYT2 MIS12 LPIN2 IL6R RPL14 CBLL1 HPN ADCY1 NUDT18 DDX59 HAVCR2 IL7R CYP2E1 HERPUD1 EAF1 TNNC2 CPA2 DBN1 JMJD8 FNBP1 GSTP1 RGS13 TMEM132B CEP164 FCGBP GALNT2 DUOX1 ARPP21 TTYH3 TFIP11 PAWR LYPD5 IFI16 CPT1C UHMK1 IPO5 TSPAN9 BCAT1 MAPK8IP3 MRPL48 NHERF2 CCDC50 PDE6D STEAP4 FGL1 UBE2H COXFA4 NUP153 KALRN IRS2 GAK CDHR3 SLC19A3 SLC2A13 EEPD1 C14orf119 S100A8 ELAVL1 ANAPC16 LAMC1 OGFR ZCCHC2 RAD52 POLR3A LGI4 DGLUCY SRPRA LYSMD3 C1orf162 GASK1A PRXL2A INMT KANK2 RASSF2 TM9SF1 ABCB1 MAP2K3 PTGR1 ASXL1 PDIA6 DCLRE1C ZFAND5 BCL6 WDR4 ACTR1B PLIN5 ZNF621 DHRS3 MLH3 MRPL9 FOXK1 SNRPA ATP2C2 FCN1 MPDZ RNF144A TSNARE1 ELOVL5 TRAM2 TRIM69 WDR25 GGCX C9 UBE2Z LSP1 CNOT2 POLR2I DMBT1 CD163 RORC PRRC1 TMEM150C TGFBR3 LGR6 NUP133 MTSS1 SCD5 VASH2 GRSF1 MRFAP1 S100A4 SRD5A1 KCTD2 ID3 ACACB LIPF SDF4 MTURN IL32 DLC1 SAMM50 EFR3A DLG2 LRCH3 ITGB5 RHOU PRKCH MSMO1 TSTD2 SORL1 HSPB7 TNFRSF1B PPP2R2B UBE2D2 UPK3A IQCB1 TCFL5 CDK10 SYNGR1 SOAT1 DENR ZNF618 F11R ATF6 OSTF1 CD53 SYNDIG1L MCM7 HMGXB3 ZNF493 SKIC3 ARL5B PAN3 CRTC3 AK4 NLRC5 MYO6 ARNT SMIM7 VNN1 PMF1-BGLAP MGLL COQ8B SORBS1 SEC23B VSIR ETV6 TMEM106B PCBD2 FMOD PHYH FAF2 ERAP2 ORMDL3 COX19 DELE1 ZUP1 OLFM4 AGO2 NELL2 NUCKS1 ABLIM1 DENND3 RRM2B DNAH3 EPDR1 CASQ2 EMC2 ECHDC2 NAA60 PDCD1LG2 TMEM33 ESYT2 GSTCD SARDH PLCG2 GIPC1 GOLGA8A PTGFRN ERCC1 SGF29
Column: 13059_2020_2205_MOESM5_ESM.xlsx-Sheet1-Unnamed_6
Caption: had higher scores than the control SNPs for both T1 and T2 statistics (Fig. **5**)  Additional file 5: Table S4. T1,T2 statistics of RNA editing SNPs

Paper: PMC7702712
